Paper: PMC11197001
Source: Rummagene, which extracts columns of genes from supplementary tables. Genes are given as human symbols even where the study used another organism, and not in the table's order.

Column: skae147_suppl_supplementary_table_s2.docx-0-Gene_acronym
Genes (44): AADACL4, ANGPTL7, ATP10A, CASZ1, CENPS, CLCN6, CLSTN1, CORT, CTNNBIP1, DFFA, DHRS3, DISP3, EXOSC10, GABRB3, KIAA2013, KIF1B, LZIC, MASP2, MFN2, MIIP, MTHFR, MTOR, NMNAT1, NPPA, NPPB, PEX14, PGD, PIK3CD, PLOD1, RBP7, SLC25A33, SNRPN, SNURF, SRM, TARDBP, TMEM201, TNFRSF1B, TNFRSF8, TNFSF18, TNFSF4, UBE3A, UBE4B, UBIAD1, VPS13D
